Source: Rummagene, which extracts columns of genes from supplementary tables. Genes are given as human symbols even where the study used another organism, and not in the table's order.

Genes (443): ABCA4, ABCB10, ABCC5, ABHD17C, ABHD8, ACAD8, ACKR3, ACTN1, ADAD2, ADAM33, ADAMTS6, ADARB2, ADGRE5, AGBL1, AGPAT3, ALDH1A2, ALDOC, AMIGO2, AMN, AMN1, ANXA5, APBA2, APBB1, APOBEC3B, AREG, ARHGAP23, ARRDC4, ASPDH, ATP6V0A4, ATP9A, AVPR1A, B3GALT4, B4GALT6, BACE2, BCL2L2, BEND4, BEX1, BEX2, BEX5, BHLHE23, BICDL1, BORA, C14orf39, C1QL1, C22orf23, C4orf50, C6orf58, C9, CACNA1F, CAMK2N2, CAPN11, CBR1, CCDC158, CD2, CD300A, CD40LG, CD70, CDCP1, CDK5R1, CELSR2, CES4A, CFAP46, CFAP97D2, CHAC1, CHFR, CHI3L2, CHMP7, CHN1, CIAO3, CLCA1, CLCN5, CLDN23, CLDND2, CLIP3, CMTM2, CNN3, CNNM1, COCH, CPXM1, CTSB, CXADR, CYBRD1, CYFIP2, DCHS1, DDIT4L, DDO, DDX19B, DHRS3, DISP3, DMBT1, DNAJC15, DPCD, DPEP1, DPY19L2, DUSP2, ECPAS, EEIG1, EEPD1, EFEMP1, ELFN2, ENDOD1, ENTREP2, EPB41L5, EPHB4, EPHX2, EPN2, ERAS, ETS2, EVA1A, EZHIP, EZR, F12, FA2H, FAM124B, FAM241B, FANCL, FEZ1, FLRT3, FOXP4, FSD1, FUCA1, FUT8, GAB1, GABBR1, GABRB3, GAL3ST2, GALNT1, GARNL3, GBE1, GCH1, GCK, GCOM1, GEM, GFRA4, GGT7, GLB1L2, GOLGA8N, GOLGA8S, GORASP1, GPC4, GPR101, GPR63, GRAMD1B, GRIK5, GRIN1, GRK3, GSX1, GYG1, GYG2, H2AC25, H2BC26, H4C6, HAGHL, HEXB, HID1, HKDC1, HOXB3, HPCAL4, HTRA1, HYKK, HYLS1, IER3, IFFO2, IFITM3, IGSF22, IGSF3, IL2, IL21R, IL4R, IRX3, ISL2, ITIH6, JAKMIP1, KAZN, KBTBD8, KCNG3, KCNJ12, KCNMB1, KCNN2, KCNN4, KCTD1, KIAA0408, KIAA1586, KIF16B, KIF7, KLC2, KLF3, KLHL32, L3MBTL3, LAMP3, LAMP5, LGALSL, LIG4, LIMD1, LOXL1, LRATD2, LRP6, LRRC2, LRRC26, LRRC28, LRRC74A, LSAMP, LTA, LYPD3, MAEL, MAGED4, MALT1, MAML3, MAN1A1, MANEAL, MAOA, MARCKS, MB21D2, MDK, ME3, MFSD2A, MICALL1, MICU3, MORN3, MSRB3, MTCL3, MTERF1, MTURN, MXI1, NAB2, NAP1L3, NBPF3, NCALD, NDN, NECTIN1, NEFL, NEO1, NEURL1, NFATC1, NFIX, NHLH2, NIPAL2, NKX3-1, NKX3-2, NOL11, NPY, NR1D1, NRTN, NT5DC2, NUDT10, NUDT11, NUDT19, OBSCN, OBSL1, OTOF, OTX1, PAX9, PCCA, PCDH10, PCDH19, PDCD1, PDE8A, PDP2, PDX1, PER2, PIK3C2B, PIM1, PITX1, PLA2G2C, PLAAT3, PLAAT5, PLCB4, PLEKHA1, PLEKHA4, PLEKHF1, PLEKHH2, PLK2, PLXDC1, PLXND1, POLL, POLR3G, PPIP5K1, PPM1E, PRAF2, PRAG1, PRKCD, PRKCQ, PRKCZ, PROX1, PRR7, PRRT4, PSAT1, PTCH1, PTGR3, PTPN14, PTPRG, PTPRK, PTPRN2, PURG, RADX, RALBP1, RALGPS1, RAP1GAP, RAP1GAP2, RASEF, RD3L, REC8, RELL2, RFTN1, RGCC, RGS12, RGS2, RIPK4, RND2, RNF212, ROR1, RPS6KA6, RRM2B, RTL8A, RTL8B, RTL8C, RTP5, RUNX1, S1PR1, S1PR3, SBK1, SCMH1, SCML2, SCN1A, SCN2A, SCN3A, SCN7A, SDR42E1, SHANK2, SHB, SIAH3, SIX6, SKAP1, SLAMF6, SLC18B1, SLC25A4, SLC30A4, SLC35G1, SLC44A5, SLC7A5, SMIM10L2A, SMIM10L2B, SMIM36, SNED1, SNX25, SOCS3, SOX30, SPATA20, SPATA31F1, SPIN4, SPOCD1, SPRED1, SPRED2, SPRY4, SRC, SRPX2, SSTR3, STARD13, STBD1, STK3, STXBP2, SUPT20HL1, SYCE1L, TAL1, TAMALIN, TBC1D4, TBC1D5, TBC1D8B, TCEAL2, TCEAL5, TDRD9, TEAD4, TEX11, TFAP2C, TFRC, THSD1, THSD7B, TIMP1, TMEM132D, TMEM210, TMEM53, TMEM74, TMEM86A, TMSB15A, TMTC4, TNFAIP8, TNFRSF10B, TNFSF10, TNIP3, TOP6BL, TP73, TRAF4, TRAM2, TRAPPC14, TRIM46, TRIM71, TRPC3, TSHB, TSHZ1, TSHZ3, TSPAN6, TSPAN7, TSPYL5, TTC22, TTC28, TTC39C, UBE2E3, UBXN10, ULBP1, UROC1, USP12, USP27X, USP46, VSIG10, VWDE, WDR17, WDR35, WDR41, WDSUB1, WHRN, WNT1, WNT3, WT1, XIRP2, XPNPEP1, YWHAH, ZDBF2, ZFAND4, ZFYVE28, ZNF223, ZNF229, ZNF35, ZNF354C, ZNF469, ZNF496, ZNF619, ZNF620, ZNF625, ZNF626, ZNF703, ZNF862, ZSCAN9, ZYG11B
Column: BLOODA_ADV-2024-015174-mmc2.xlsx-Supplemental_Table_3-WGCNA_BEX_TAL_module_genes_list

Genes (186): ABHD12B, ACKR3, ACTN4, ADAM20, ADCYAP1, ADGB, ANXA3, ATP11A, AZIN2, B4GALNT4, BAP1, BIN1, C1GALT1, C2CD4D, CACNA2D4, CBFA2T3, CCDC33, CD1A, CD1C, CD70, CD8A, CEL, CEP41, CFLAR, CFTR, CLEC4M, COL8A2, COL9A2, COPZ1, CRTC3, CTNNA2, CYP4X1, DENND2D, DLK1, DRC11L, ECSCR, EDC3, EIF3A, ELF1, EMID1, EMILIN2, EPS15L1, ETV6, EVPL, EXOC4, FAM110C, FBRSL1, FHIP2A, FOXJ3, FPGS, FRMD8, FTO, GALNT13, GIMAP2, GIMAP4, GIMAP5, GIMAP6, GIMAP7, GLB1L3, GNG4, GPC3, GPR174, GRK5, GZMA, H2AC11, H2AC17, HSH2D, HTT, IFITM3, IGF1R, IGFBP7, INPP5A, IQSEC1, JAKMIP1, JAZF1, KANK1, KANK4, KIZ, KLF2, KLF7, KRT2, LAT2, LHPP, LIPC, LOC124900418, LRRC37A3, LZTFL1, MAP1LC3B2, MATCAP2, MEGF6, MICAL2, MORN3, MSI2, MTIF3, MYL12A, MYO18B, MYO1F, MYO7B, MYT1L, NBPF3, NDST3, NEK7, NFATC3, NKX2-1, NMUR1, NREP, NT5E, P2RX1, PARN, PDP1, PGAP6, PHLDA1, PIK3C2B, PIK3R1, PLCG2, PNLDC1, POU3F2, PPP2R5E, PRELP, PRKACG, PRKCH, PRMT2IP, PRPSAP2, PTPRC, PTPRN2, QSOX1, RAB37, RAP1GAP2, RBMS2, RCBTB2, RETN, RIOK2, RNASE10, RORC, RTL3, RUSF1, RXRA, SASH3, SEC31B, SIRPG, SLC16A9, SLC25A38, SLC38A12, SLC6A3, SMAD2, SMG6, SMIM38, SMYD3, SP140L, SPACA9, SPAG1, SRD5A1, ST6GAL1, STING1, STT3B, STYXL2, SUSD4, SYNPO2L, SYPL1, TBC1D10A, TBC1D8, TEX264, TGFBI, TMBIM4, TMIE, TOGARAM2, TOM1L2, TP73, TPCN2, TPO, TSC1, TSPAN2, UBASH3B, UCK2, UST, UXS1, VMP1, VSIR, WDR1, WT1, XCL2, XPNPEP2, ZBED4, ZC3HAV1, ZDHHC19, ZNF595
Column: BLOODA_ADV-2024-015174-mmc3.xlsx-H3K27ac_up_25kb-SYMBOL; BLOODA_ADV-2024-015174-mmc3.xlsx-unique_gene_lists-gene_associated_to_an_increase_of_H3K27ac_25kb_273

Genes (63): ABCC5, ABCC6, ACOX3, ADAM2, ALDH1A2, ANGPTL2, APBB1IP, BACE2, BCL11A, BHLHE40, BIRC2, C16orf95, CDH20, CDK3, CDK6, CDPF1, CLCNKB, CNOT6L, CPA5, DYNC1H1, FH, FKBP4, FOXN3, HIKESHI, HSD17B12, HSD17B7, HSP90AA1, HSP90AB1, HSPE1-MOB4, IDNK, ITGA4, KDM4C, LAMC2, LOC124901872, MAPKAPK3, MOB4, MTA3, MYB, MYO5B, PACS1, PHF19, PITPNM2, PLIN3, PRKAB1, PTPRD, SACK1F, SCN3A, SGIP1, SIGIRR, SLC22A16, SLC4A4, SPTBN1, STK24, TBC1D4, TCF3, TECR, TFPI, TRAPPC9, TRMT2A, TSHR, URB1, XIRP2, ZC3H18
Column: BLOODA_ADV-2024-015174-mmc3.xlsx-H3K27ac_down_25kb-SYMBOL; BLOODA_ADV-2024-015174-mmc3.xlsx-unique_gene_lists-gene_associated_to_a_decrease_of_H3K27ac_25kb_85

Genes (107): ABCA3, ADAP1, ADCYAP1, AGRN, AHNAK, ALDH3A2, ARHGEF10, BAMBI, BATF3, BRSK2, BTNL9, CCND2, CCNI2, CCNO, CD55, CDIP1, CEBPA, CEP170B, CEP41, CKB, CLCF1, DDX25, DEF8, DRAM1, EFHD1, EMX1, EVI5, F12, FAM120B, FOXN4, FOXRED2, GATA2, GIMAP7, GLIS2, GNB4, GPC5, HBQ1, HES2, HES6, HSD11B2, HSPA4L, ICAM1, IFITM2, IGFBPL1, INSM1, KCNK13, KLF2, KLHL35, LACTB2, LHX6, LOC105373146, LONRF2, LPAR6, LRP2, MAF, MAMLD1, MARCKS, MC1R, MCIDAS, MGA, MPP3, MYO6, MYO7B, N4BP3, NKX2-4, NUDT19, OCLN, PLD6, PLEKHH3, PLXNB2, PRPSAP1, PTPN18, PYGO1, RAP1GAP2, RNF157, RNF207, RNF227, RPA2, RTN4RL1, RUNX3, SCAMP5, SEMA4C, SEPTIN3, SHANK3, SIX1, SIX4, SLC16A14, SLC16A9, SLC30A3, SMARCD3, SP9, STOX2, SYCP2, TFR2, TIGAR, TMEM181, TNFRSF13C, TRIM58, TRIM7, TUBB3, UTP11, VWCE, YAP1, YBX2, ZBTB7B, ZDHHC11B, ZFP36L1
Column: BLOODA_ADV-2024-015174-mmc3.xlsx-H3K4me3_up_1kb-SYMBOL; BLOODA_ADV-2024-015174-mmc3.xlsx-unique_gene_lists-gene_associated_to_an_increase_of_H3K4me3_1kb_133

Genes (105): ABTB3, ADAMTS3, ADM, ADRB1, AEBP1, AKNA, ALDH1A2, ANTXR2, ARHGAP27, ARHGAP30, B3GALT4, BAZ2A, BCKDK, BCL11A, BEX4, CAMK4, CD2, CD3D, CD5, CHI3L2, CORO1A, DDIT4, DENND5A, DGKZ, DHX58, EFNA4-EFNA3, ERGIC1, ETV5, FERMT3, FGFR1, FYB1, GM2A, GNA15, GNAI2, GPSM3, GUCY1A2, GYPC, HDAC7, HS3ST3B1, HSD17B12, IGF2BP2, IGLL1, IL10RB, IL32, ITGB2, JAM3, KCNAB2, KCNIP2, LAIR1, LAT, LMTK3, MAP1A, MECOM, MID1IP1, MNMIP1, MROH6, NCKIPSD, NFATC2, NRROS, PDLIM2, PFKFB4, PHF24, PLEC, PPP1R18, PPP6R1, PREX2, PTPN6, PTPRG, PUDP, RAC2, RHOH, RUBCNL, RUNX1, RUNX2, S1PR3, SEPTIN1, SEPTIN9, SH2D3C, SH3PXD2A, SLC16A3, SLC25A22, SLC4A4, SNTB1, SOX5, ST8SIA6, TAL1, TBC1D10C, TBC1D4, TFCP2, THEMIS, TMEM107, TMEM184C, TSHR, TTC24, UBASH3A, ZAP70, ZNF20, ZNF225, ZNF461, ZNF695, ZNF726, ZNF738, ZNF808, ZNF829, ZNF83
Column: BLOODA_ADV-2024-015174-mmc3.xlsx-H3K4me3_down_1kb-SYMBOL; BLOODA_ADV-2024-015174-mmc3.xlsx-unique_gene_lists-gene_associated_to_a_decrease_of_H3K4me3_1kb_120

Genes (259): ACTN4, ADAM10, ADD3, AEBP2, AFF1, AHNAK, AKAP11, AKNA, AMOT, ANKLE2, APC, APLF, ARHGDIB, ASDURF, AZIN2, BCORL1, C12orf60, C1GALT1, C1orf74, C9orf85, CARNMT1, CASP2, CASP8, CCDC12, CCDC9B, CCM2, CD55, CD99, CDK1, CDK4, CEP85L, CHCHD3, CLDND2, COPZ1, CR2, CRBN, CREB3L2, CRTC3, CYTH1, DAD1, DCAF13, DCP2, DDIAS, DESI2, DGLUCY, DIAPH1, DPYS, DRC11L, DYRK1A, E2F3, ECT2, EDC3, EDEM3, EFCAB14, EIF2A, ENG, EPS15L1, ESYT2, EVL, EXOC4, FAM117A, FAT1, FBXL16, FBXO24, FERMT3, FKBP1A, FNIP2, FOXJ3, FTO, GATB, GFM1, GIMAP8, GM2A, GNPTAB, GOLGA5, GORASP2, GPC5, GPR132, GPR174, GPR65, GPR84, GRAMD4, GSR, HBS1L, HDAC11, HDC, HEXIM2, HOXC4, HSBP1L1, HSF2, HSPA8, ID3, IGF1R, IKZF2, INAFM2, IQSEC1, IQSEC3, ITGA4, ITPR1, JAZF1, KANK1, KHDRBS1, KLF12, KLF2, KLLN, LCP2, LDLRAD4, LEF1, LIG4, LIMS1, LOC101929614, LOC124900418, LOC124900476, LOC124901030, LRIG1, LZTFL1, MALT1, MAP4K4, MBNL2, MBP, MCM3, MEGF6, MGAT4A, MND1, MRPL38, MRPL44, MSI2, MTG2, MTIF3, MTMR4, MTPN, MTUS1, MYH9, MYO1G, MYOM2, MYT1L, NDUFC1, NEGR1, NPC2, NPM1, NUMB, OR10T2, OR9G1, P2RX5, P4HA3, PALM2AKAP2, PCF11, PCNX4, PDGFRB, PDP1, PEX10, PGPEP1L, PHF14, PLCG2, PLEKHA5, PLXND1, POLK, POU2F1, POU3F2, PPP1R1C, PPP2R5A, PPP2R5E, PRKCH, PRMT2IP, PSD4, PSMA6, PTP4A2, PUDP, PWWP2A, RAB7A, RAB8B, RAG2, RAP1GAP2, RAPGEF6, RBFOX2, RCBTB2, RETN, RFX8, RGS3, RHBDD1, RHOH, RIN3, RNASEH2B, RNF43, RPN1, RPS6KA2, RSAD2, RTN4, RUFY3, RUSF1, RWDD1, SDE2, SDHAF3, SGCE, SH2D1A, SH2D3C, SH3BP5, SH3RF2, SHOC2, SIRPG, SKA2, SKI, SLC2A9, SLC38A12, SLC67A1, SLC7A11, SMIM38, SPTLC2, SRPK2, SRSF10, SSBP2, STK10, STOML1, STOX2, STT3B, STX6, SUCO, SULT1B1, SUPT4H1, SUSD4, SYPL1, SYTL3, TBC1D19, TBC1D23, TBC1D5, TBC1D8, TBCCD1, TBPL1, TERF1, TKTL1, TLR5, TMEM141, TMEM65, TMEM70, TNRC6C, TPCN2, TPD52, TPD52-MRPS28, TSC22D1, TSPAN2, TSPAN4, TSPAN7, TSSC4, TUBD1, TXNL1, TYW3, TZMP1, UBA3, UBE2Q1, UBXN11, UTP11, UTP3, UXS1, WT1, ZCCHC4, ZDHHC19, ZDHHC2, ZMYND8, ZNF496
Column: BLOODA_ADV-2024-015174-mmc3.xlsx-H3K4me1_up_5kb-SYMBOL; BLOODA_ADV-2024-015174-mmc3.xlsx-unique_gene_lists-gene_associated_to_an_increase_of_H3K4me1_5kb_326

Genes (256): ABCA2, ABCC5, ABTB2, ACOX3, ACTA2, ADAM33, ADAMTS12, ADAMTS7, ADORA2A, ADTRP, AEBP1, ALDH1L1, ALDOC, AMPD3, ANGPTL6, ANKRD11, ANO6, ANTXRL, APBA2, ARHGAP27, ARHGEF10, ASIC1, ASPRV1, ATG9B, AXIN2, BACE2, BBC3, BCOR, BIN3, BIRC2, BLK, BMF, C8orf58, CCDC192, CCDC66, CCDC88C, CD300A, CD34, CD44, CD48, CDHR1, CDK6, CDKN1A, CDYL, CENPV, CEP63, CFAP157, CFD, CHIT1, CHN2, CHRNA2, CKM, CLCNKB, CLPTM1L, CNN2, COL13A1, CORO1A, CPA4, CPA5, CPNE7, CRB2, CROCC, CST6, CTIF, CXXC5, CYFIP1, DAAM1, DAAM2, DGLUCY, DIS3L2, DNMT3B, DOCK5, DPEP1, DPF3, DYNC1H1, ELN, ENOSF1, EP400, EXOC3L4, FA2H, FADS3, FAM3B, FASN, FBXL12, FBXO15, FDPS, FES, FGD4, FGD5, FGFBP2, FKBP9, FOXK2, FSIP1, FYCO1, FYN, GALNT2, GALNT6, GDPD5, GFRA1, GLB1L2, GLRX3, GRAMD1A, GYPC, HDAC7, HEPN1, HIBCH, HM13, HNRNPL, HNRNPM, IDNK, IGF2R, IL20RB, IL21R, INPP4A, ITGB2, ITPK1, KCNAB2, KLF13, KLF16, KLHDC4, LAG3, LAMP3, LAPTM5, LDLRAD4, LEF1, LETM1, LIMD1, LIME1, LMNTD1, LMTK3, LOC124901069, LOC124901165, LOC124904542, MAL, MAP2K3, MEF2D, MFNG, MMP15, MMRN2, MTHFD2L, MTURN, MVB12B, MYB, NAPA, NCOR2, NDRG1, NECTIN1, NKD2, NOTCH3, NPPA, NRROS, P2RY8, P4HB, PACS1, PAG1, PCNX2, PDE2A, PDLIM1, PEMT, PGAM2, PHF19, PHLDB1, PIEZO1, PIGX, PIK3IP1, PLA2G15, PLXND1, PNKD, POLD2, POLE, POLM, POR, PPARGC1B, PPFIA4, PPP1R37, PRDX5, PRKAB1, PRKCH, PROZ, PRR5, PRUNE2, PSD4, PTCRA, PTPN6, PTPRN2, PXYLP1, QDPR, RAP1GAP, RASGEF1A, RGSL1, RHEX, RMDN3, RNF44, RUBCNL, SACK1F, SAFB2, SEC31B, SEMA4A, SEMA4D, SEMA7A, SEPTIN9, SERPINB8, SERPINE3, SGK1, SH3TC1, SIRT7, SLC12A7, SLC34A2, SLC48A1, SLC7A6, SMAD7, SMARCA4, SMPD4, SPAG5, SPRY4, SPTAN1, SSRP1, ST6GALNAC6, SUB1, SYMPK, TBC1D10A, TBCD, TBL1X, TBX1, TCF3, TEX29, TIMM13, TKT, TNFAIP1, TNRC18, TPM4, TRAF1, TRAPPC12, TRAPPC9, TRIM41, TRMT2A, TRPV5, TSPAN1, TTC7A, TXNRD2, UBE2F, ULK1, UPB1, UPF1, USP7, VAC14, WASHC2C, WDR1, WNT10A, ZAP70, ZBTB38, ZFAT, ZFYVE21, ZNF337, ZNF385C, ZNF423
Column: BLOODA_ADV-2024-015174-mmc3.xlsx-H3K4me1_down_5kb-SYMBOL; BLOODA_ADV-2024-015174-mmc3.xlsx-unique_gene_lists-gene_associated_to_an_decrease_of_H3K4me1_5kb_323

Paper: PMC12830129
